Paper: PMC9441472
Source: Rummagene, which extracts columns of genes from supplementary tables. Genes are given as human symbols even where the study used another organism, and not in the table's order.

Column: v1.xml-Table_1-Growth_factors_and_cytokines
Genes (10): CCL5 CXCL1 CXCL10 CXCL5 CXCL8 FGF2 IL10 IL2 IL6 VEGFA
